Paper: PMC13398665
Source: Rummagene, which extracts columns of genes from supplementary tables. Genes are given as human symbols even where the study used another organism, and not in the table's order.

Column: v1.xml-Table_1-Gene; v2.xml-Table_1-Gene
Genes (10): BRAF, CCND1, CCNE1, CCNE2, CDKN2A, FAT1, PIK3CA, PPP2R1A, RB1, TP53
